Paper: PMC5839389
Gene lists read by software from the paper's tables and supplementary files (Rummagene). Names were converted to human gene symbols, whatever the organism studied; row order is not kept.

Column: oncotarget-09-9618.nxml--Gene_symbol
Caption: adjusted P = 0.0005, DNA replication (P = 0.0008), metabolism of RNA (P = 0.00**1**)  Genes upregulated upon silencing of TDRD9 in H1993 cellssiTDRD9-1CEP250MKI67PRKDCESCO1CEP350CDK11ASMC1ABOD1L1ATRXSMC3CDC27SMC2ERCC6L2RIF1CCND2PARP1CDCA2CEP290MAP4
Genes (19): ATRX BOD1L1 CCND2 CDC27 CDCA2 CDK11A CEP250 CEP290 CEP350 ERCC6L2 ESCO1 MAP4 MKI67 PARP1 PRKDC RIF1 SMC1A SMC2 SMC3
